Paper: PMC13548612
Gene lists read by software from the paper's tables and supplementary files (Rummagene). Names were converted to human gene symbols, whatever the organism studied; row order is not kept.

Column: 12864_2026_13110_MOESM1_ESM.docx-2-Gene
Genes (41): ACSL3, CAPN13, CASTOR2, CCL5, CCR3, CD101, CD14, CEBPB, CFD, CSF1R, CXCL16, DAAM2, DHCR24, DHCR7, FCER1G, GNG11, HIP1, HMGCS1, HTR1B, IER5L, INSIG1, KCNQ1, LDLR, LSS, MOCOS, MPZL1, MRC2, MSMO1, NCR3LG1, NDRG2, PCYT1B, PLPP7, PSD3, PTGFRN, RAMP2, SCD, SH3PXD2B, SQLE, SREBF1, SYNM, TNFRSF8
